Paper: PMC3610215
Source: Rummagene, which extracts columns of genes from supplementary tables. Genes are given as human symbols even where the study used another organism, and not in the table's order.

Column: 1472-6750-13-23-S1.xls-Supplementary_Table_2-Unnamed_37
Caption: No sample analysed exceeded a mean detection p-value of 0.00**1**  Additional file 1: Table S1Table of samples used in the study. 1 GC denotes Guthrie Card (Dried blood spot) DNA and BC denotes Buffy Coat DNA. 2 Mean Detection p-value of all probes for each sample. Table S2. List of DMPs between dried blood spot samples and flash frozen buffy coat samples. Table S3. Probes Design type and genomic location of 5,723 differentially methylated probes. Table S4. NanoDrop spectrophotometer 260/230 and 260/280 readings  Click here for file
Genes (1897): AACS, AADAC, AAGAB, ABCA6, ABCA8, ABCB6, ABCB8, ABCC10, ABCG2, ABCG5, ABHD16A, ABHD5, ABHD8, ABI3BP, ABRACL, ACADL, ACADSB, ACAP2, ACAT1, ACKR3, ACP6, ACP7, ACTB, ACTN2, ACVR2A, ADAD1, ADAM10, ADAM17, ADAMTS16, ADAMTS17, ADAP2, ADARB2, ADCK5, ADCY5, ADCY9, ADCYAP1R1, ADGRA3, ADGRB1, ADGRB3, ADGRD1, ADGRG7, ADGRL3, ADI1, ADK, ADPRHL1, ADPRM, AFG1L, AFG2A, AGBL3, AGGF1, AGK, AGMAT, AGPAT4, AGR3, AHCTF1, AHCYL1, AHDC1, AIFM2, AKAP1, AKAP19, AKAP3, AKAP5, AKAP6, AKAP7, AKR1D1, AKR1E2, ALB, ALCAM, ALDH1A3, ALDH9A1, ALG1, ALG10, ALK, ALKBH3, ALKBH7, ALYREF, AMBN, AMBRA1, AMMECR1L, AMPD1, ANAPC15, ANAPC16, ANAPC5, ANGPT1, ANKAR, ANKFY1, ANKRD10, ANKRD11, ANKRD13B, ANKRD22, ANKRD33B, ANKRD34C, ANKRD39, ANKRD44, ANKRD46, ANKS1A, ANLN, ANO10, ANO9, AOAH, AOPEP, AOX1, AP1G2, AP2A2, AP3B2, AP4E1, AP4S1, AP5S1, AP5Z1, APBA1, APC, APOBEC3G, ARAP2, ARAP3, ARHGAP15, ARHGAP18, ARHGAP29, ARHGEF26, ARHGEF28, ARID5B, ARL15, ARL9, ARMC9, ARPC1A, ARPP19, ARSB, ARSG, ARV1, ASAP1, ASB1, ASB8, ASCC1, ASCC3, ASCL3, ASH1L, ASIC2, ASXL2, ATAD2, ATAD2B, ATAD3C, ATF1, ATF2, ATF6, ATG14, ATG16L2, ATG2B, ATG3, ATIC, ATOSA, ATP10A, ATP13A3, ATP6V0A2, ATP6V1B1, ATP6V1D, ATP8A2, ATP8B4, ATP9B, ATXN2, ATXN7L1, AXIN2, B3GLCT, B3GNT2, B4GALT7, B9D1, BAG2, BASP1, BCAT1, BCL2L15, BCO1, BFSP1, BFSP2, BICDL1, BIN3, BIRC2, BIRC6, BLOC1S5, BMAL2, BMI1, BMP6, BMPER, BMPR1A, BMPR1B, BNIP2, BNIP5, BORCS5, BRAF, BRAT1, BRF1, BRI3BP, BRIP1, BRK1, BTBD10, BTBD7, BTN3A2, BTNL9, BYSL, C12orf57, C12orf71, C1orf21, C2orf42, C3, C3AR1, C3orf38, C3orf49, C8orf76, CA2, CA3, CACHD1, CACNA2D1, CACNA2D3, CACNA2D4, CACNG2, CACUL1, CALHM4, CALM2, CAMKMT, CAMTA1, CAPZB, CARD8, CARM1, CARMIL1, CARNMT1, CASD1, CBX4, CCDC122, CCDC14, CCDC141, CCDC152, CCDC174, CCDC181, CCDC186, CCDC198, CCDC40, CCDC6, CCDC60, CCDC70, CCDC8, CCDC85A, CCDC85C, CCNA2, CCNB1, CCND1, CCNI2, CCSAP, CCSER2, CCT2, CD2AP, CD8A, CD9, CDC123, CDC37L1, CDC42BPB, CDC42BPG, CDC42EP5, CDH11, CDH22, CDH4, CDIN1, CDK6, CDK8, CDKAL1, CDYL, CELF1, CELSR3, CENPF, CENPQ, CEP104, CEP128, CEP135, CEP162, CEP164, CEP41, CEP76, CEP97, CERS6, CETN1, CFAP251, CFAP300, CFAP418, CFAP74, CFAP77, CFAP97, CFDP1, CGA, CHCHD1, CHCHD3, CHCHD6, CHCT1, CHD1, CHD1L, CHD7, CHD9, CHL1, CHN2, CHST1, CHST12, CHST15, CHSY1, CKMT1B, CLCN1, CLEC16A, CLEC1A, CLEC9A, CLIC1, CLIP4, CLMN, CLNS1A, CLRN3, CLYBL, CMTM8, CNGB3, CNKSR3, CNN3, CNNM1, CNOT1, CNOT10, CNOT6L, CNOT8, CNPPD1, CNTN3, COL1A2, COL3A1, COL6A1, COL9A2, COLGALT2, COQ3, COQ5, COQ8A, CORO1C, COX4I2, COX5B, CPA3, CPD, CPEB4, CPN2, CPNE3, CR1L, CRBN, CREB3L2, CREB5, CRIM1, CRYBB3, CRYGS, CRYM, CSE1L, CSMD1, CSNK1G1, CSRP2, CSTF3, CTCF, CTDSP2, CTNND2, CTPS1, CTSC, CTU1, CUEDC2, CUL1, CUL3, CWC25, CWC27, CXCL13, CYFIP1, CYP20A1, CYP2C19, CYP2W1, CYP4V2, CYP7A1, CYRIB, D2HGDH, DAAM1, DAP, DAPK1, DAPK2, DARS2, DCBLD2, DCLRE1B, DCP1B, DCPH1, DCUN1D5, DDAH2, DDIT3, DDX10, DDX19A, DDX43, DDX60, DDX60L, DECR2, DEFB132, DENND5B, DEPTOR, DERA, DGKI, DGKQ, DHX33, DIDO1, DIP2B, DIP2C, DIS3L2, DISP2, DKK4, DLGAP1, DLGAP2, DMC1, DMXL1, DMXL2, DNAAF3, DNAAF5, DNAH10, DNAH11, DNAH17, DNAH6, DNAH8, DNAJA2, DNAJC1, DNAJC15, DNAJC16, DNAJC22, DNAJC24, DNAJC9, DNLZ, DNMBP, DOCK1, DOCK2, DOCK7, DORIP1, DPY19L2, DPYSL2, DSCAML1, DSCC1, DSE, DTL, DTWD2, DTX1, DUSP1, DUSP11, DUSP29, DYNAP, DYNC1H1, DYNC2I1, DYRK4, DZIP1L, E2F3, EBF1, EBF3, ECHDC3, ECPAS, EDDM3B, EDIL3, EEA1, EEIG2, EFCAB11, EFCAB8, EFNB2, EGR1, EIF2AK4, EIF3A, EIF3E, EIF4A3, EIF4B, EIF5B, EIPR1, ELAC1, ELL, ELL2, ELMO1, ELMOD2, ELOVL2, ELOVL5, ELP3, EMC1, EMC2, EMILIN2, EMSY, ENPP6, EOGT, EPAS1, EPC1, EPC2, EPDR1, EPHX2, EPPK1, EPS8, ERC2, ERCC5, ERCC6, ERCC6L2, ERGIC1, ERGIC2, ERICH1, ERO1A, ERO1B, ERRFI1, ESCO1, ESR2, ESRP2, ESRRB, ESYT2, ETS1, ETV5, ETV6, EVL, EXD3, EXOC2, EXOC4, EXOC5, EXOC6B, EXT1, EXTL3, EYA3, EYS, F2R, FABP12, FABP4, FAF1, FAF2, FAM107B, FAM149B1, FAM168A, FAM171A1, FAM174C, FAM177B, FAM180B, FAM194C, FAM227B, FAM229B, FAM81A, FANCA, FANCC, FANCM, FAP, FAR1, FAR2, FARP1, FARS2, FARSB, FASN, FAT1, FAT2, FBLIM1, FBN1, FBRSL1, FBXL12, FBXL18, FBXO11, FBXO3, FCGBP, FCGR2C, FCHSD2, FDFT1, FEM1C, FER, FERMT1, FEZ1, FGD6, FGF12, FGF18, FGF9, FHIP1A, FHOD3, FITM1, FLRT2, FMN1, FMNL2, FMO4, FNDC1, FNDC5, FNDC7, FOXI2, FOXJ3, FOXK1, FOXN2, FOXN3, FOXP1, FPR2, FRAT1, FREM1, FREM2, FRMD4A, FRMD4B, FRY, FRYL, FRZB, FSTL1, FTO, FUT4, FZD3, FZD5, FZD7, G2E3, GADD45A, GADL1, GAK, GALNT11, GALNT13, GALNT17, GALNT2, GALNTL6, GBP6, GCLC, GDF11, GEMIN4, GET3, GFOD1, GGA2, GGACT, GGTA1, GIMAP2, GIMAP4, GIMAP7, GINS4, GJA8, GLB1L2, GLCCI1, GLCE, GLDN, GLTP, GLUD1, GLYATL3, GMCL1, GMDS, GNA12, GNE, GNG2, GNL1, GNPNAT1, GNPTAB, GNS, GOLGA4, GORASP1, GOT1, GP9, GPAM, GPATCH2, GPC6, GPR137B, GPR176, GPR39, GPR88, GPRIN1, GPRIN3, GPT, GPX6, GRAP2, GRB14, GREM1, GRIN2C, GRIP1, GRK2, GRK5, GRM3, GRM6, GSTA4, GTF2E2, GTF2F1, GTF2F2, GTF2H4, GTF2H5, GTF3A, GTF3C3, GTPBP1, GTPBP4, GTSE1, GUCY1A2, GUCY2C, GUF1, GZMB, H1-5, H2AC11, H2BC12, H2BC5, H3-4, H4C16, H6PD, HACD1, HACD3, HADH, HAPLN4, HAPSTR1, HARS1, HCFC2, HCN2, HDAC4, HDDC2, HDHD2, HDIP1, HEATR4, HECW2, HEG1, HELB, HELZ, HERC1, HERC2, HERC3, HERPUD2, HESX1, HEXA, HIBADH, HINT3, HIP1, HIVEP2, HK2, HLA-DMB, HLA-DOB, HLA-DPA1, HLA-DQA2, HLA-DQB2, HLA-E, HLA-G, HLX, HMG20A, HNRNPH1, HORMAD1, HORMAD2, HOXA4, HOXA9, HS3ST3A1, HS3ST4, HS3ST5, HS6ST3, HSBP1, HSD17B11, HSDL2, HSF1, HSPA1B, HSPA1L, HSPA4L, HUS1, HYAL2, ID2, IER3IP1, IFI27L2, IFI30, IFIH1, IFNGR2, IFNL3, IFT38, IFT70A, IGDCC3, IGDCC4, IGF1R, IGF2R, IGFBP1, IGFBP4, IGFBP5, IGFBP7, IGFBPL1, IGFL3, IGIP, IKBKB, IKZF1, IKZF4, IL12A, IL17F, IL22, IL2RA, IL36B, IL7R, IL9, ILF2, ILKAP, IMPACT, ING5, INHBC, INKA2, INPP5A, INSL5, INTS15, INTS7, IQCH, IQGAP2, IRS1, IRS2, ITFG1, ITGA9, ITGAD, ITGBL1, ITPKB, ITPRIP, IVL, IWS1, JAG1, JAGN1, JAK2, JAKMIP2, JAKMIP3, JAM2, JAM3, JARID2, JAZF1, JSRP1, KAT2B, KAT6B, KBTBD2, KCNAB1, KCNF1, KCNG2, KCNH8, KCNIP4, KCNJ3, KCNJ4, KCNMB2, KCTD16, KCTD17, KCTD2, KDELR1, KDM4A, KDM4B, KDM7A, KHDC1, KHDC4, KHDRBS1, KIAA2013, KIF14, KIF1B, KIF21B, KIF26B, KIF5B, KIF5C, KIF7, KIFC1, KLC3, KLF17, KLF5, KLF7, KLHL22, KLHL24, KLHL28, KLHL29, KLHL3, KMO, KMT2C, KMT5B, KNDC1, KPNA2, KPNA4, KPRP, KRT1, KRT18, KRT28, KRT38, KRT77, KRTAP17-1, KRTAP3-2, KRTAP4-2, KRTAP4-4, KSR1, L3MBTL2, LAMB1, LAMB4, LAPTM4A, LARP4B, LARS2, LCA5L, LCE1D, LCE2D, LEAP2, LEFTY2, LEKR1, LEUTX, LGI3, LHFPL6, LINGO2, LIPF, LIPK, LIX1, LLPH, LMBR1, LMF1, LMO4, LMTK1, LONP1, LONP2, LONRF1, LOX, LOXL1, LRBA, LRIG1, LRIT1, LRMDA, LRP2, LRP5, LRRC1, LRRC28, LRRC39, LRRC45, LRRC49, LSAMP, LSM10, LSM2, LTBP1, LTBP2, LTN1, LTV1, LUC7L2, LUZP2, LYG2, LYPLA1, LYPLAL1, LYSMD2, LYSMD3, LYST, LZTFL1, MACC1, MACF1, MACROD1, MAD2L2, MAGI2, MAGOH, MAML2, MAML3, MAN1A2, MAN1C1, MAP3K1, MAP3K13, MAP3K2, MAP3K5, MAP7, MAPK1IP1L, MAPRE3, MAT2B, MB21D2, MCCC2, MCM3AP, MCM9, MCMBP, MCOLN2, MCPH1, MCTP1, MDC1, MECOM, MED12L, MED13L, MED17, MED27, MEGF6, MEGF9, MELK, MEP1B, METAP2, METTL24, METTL2A, METTL5, MFAP1, MFN1, MGMT, MIA2, MICAL2, MICB, MIEF1, MINAR1, MIPEP, MLLT3, MMEL1, MMP26, MMUT, MND1, MNT, MORC3, MORN3, MOSMO, MPC1, MPHOSPH6, MPLKIP, MPP4, MPP7, MROH8, MRPL14, MRPL3, MRPL30, MRPL48, MRPL58, MRPS27, MRTFB, MSH2, MT1B, MTA1, MTHFD1L, MTHFD2L, MTMR6, MTREX, MTUS2, MUC2, MUC21, MVB12B, MYCT1, MYH10, MYH7B, MYH8, MYLK4, MYO16, MYOM2, MYSM1, MYT1L, NAA11, NAA16, NAALADL2, NACA2, NAGA, NALCN, NANOS1, NAP1L4, NAT1, NAXD, NBAS, NBEAL1, NBPF3, NCAPD3, NCOA5, NDNF, NDUFA6, NDUFAF1, NDUFAF6, NDUFB1, NDUFC1, NDUFS6, NECAB1, NEK1, NEK2, NEK7, NELFA, NELFE, NEU1, NEURL1B, NEUROD4, NFIC, NHLH1, NIBAN1, NINJ2, NIT2, NKD1, NKPD1, NLK, NLRC3, NLRP5, NME6, NME8, NOA1, NOL10, NOM1, NOMO1, NOP14, NOS2, NOS3, NOTCH4, NOX3, NPEPPS, NPHP4, NPLOC4, NPVF, NR2C2, NR2E1, NSF, NSMCE1, NSUN2, NSUN6, NTM, NTN1, NTN4, NUB1, NUBP1, NUBPL, NUCKS1, NUDT3, NUP205, NUP54, NUP88, NUP93, NXN, NXPE2, NYAP2, OAT, OAZ1, OAZ2, OBI1, OCA2, OCM, ODAD1, ODF4, OLFML2B, OPCML, OPN5, OR10A5, OR10H4, OR12D2, OR14A16, OR1A2, OR2G6, OR4D1, OR4E2, OR52D1, OR5K2, OR5V1, OR6C1, OR6F1, OSBP, OSBPL10, OSBPL11, OSBPL1A, OSBPL6, OSMR, OTOR, OTUD7B, OXA1L, P3H3, PABPC1, PABPN1, PAG1, PAK1IP1, PAK2, PALS1, PANK3, PANX3, PAPPA, PAQR4, PARD3, PARP10, PARP11, PARVA, PASK, PATL1, PAWR, PAXIP1, PCBD2, PCMTD1, PCNX1, PCNX2, PCP4L1, PCSK1, PCYT1A, PDCL3, PDE6D, PDE7B, PDK1, PDK4, PDS5B, PDSS2, PDXK, PDZD2, PDZD8, PDZRN3, PDZRN4, PEAK1, PEBP1, PEF1, PELI2, PER3, PEX14, PEX7, PFDN2, PGBD5, PGM1, PHACTR1, PHACTR4, PHF13, PHF3, PHLDA2, PHLPP2, PI4K2B, PIBF1, PIEZO1, PIGK, PIGL, PIGW, PIK3AP1, PIK3CD, PIK3CG, PIK3R2, PIK3R4, PINK1, PIP4K2A, PIP4K2B, PITPNB, PIWIL1, PKD1L2, PKD2, PKN2, PKP3, PLA2G4D, PLCXD2, PLEKHA7, PLEKHG1, PLEKHG4, PLEKHH1, PLET1, PLXNA2, PLXNB2, PLXNC1, PNLDC1, PNPLA8, POLD3, POLE, POLR1A, POLR1F, POLR3A, POU2AF2, POU3F3, PPAT, PPIP5K2, PPM1D, PPM1H, PPM1K, PPP1CC, PPP1R10, PPP1R14C, PPP1R36, PPP2R5A, PPP4R2, PRDM6, PREX1, PRICKLE1, PRIM2, PRKAA2, PRKAG2, PRKAR2B, PRKCA, PRKCH, PRKCI, PRKCQ, PRKCZ, PRKD1, PROC, PROCA1, PROS1, PRPF38A, PRPF38B, PRPF39, PRPF40A, PRPSAP2, PRR14, PRR30, PRR7, PRRC2A, PRRC2B, PRSS8, PRTG, PRXL2B, PSMC6, PSMD1, PSMD6, PSMD7, PSMD9, PTCHD4, PTDSS2, PTGER2, PTGFRN, PTGIS, PTPN14, PTPN21, PTPN23, PTPN4, PTPN9, PTPRG, PXDN, PYY, QSER1, QTGAL, QTRT2, R3HDM2, RAB11FIP5, RAB1B, RAB27A, RAB3GAP2, RAB40C, RAB5A, RAB7A, RAB8B, RABL3, RAD18, RAD23B, RAD51B, RAD54L2, RAI1, RALA, RANBP17, RAPH1, RASGEF1C, RAVER2, RB1, RBM12B, RBM33, RBM4B, RBPMS2, RCL1, RCN2, RDH11, RDH12, RDX, REEP3, REEP4, RESP18, REV3L, RFC1, RFK, RFT1, RFTN1, RFX7, RGL1, RGS21, RGS5, RHEB, RHOBTB3, RICTOR, RIPK1, RIPK2, RIPOR2, RMDN2, RMDN3, RNASE11, RNASE2, RND3, RNF11, RNF111, RNF115, RNF144A, RNF144B, RNF150, RNF2, RNF32, RNF43, RNFT1, RNGTT, RNPEPL1, ROCK2, RORA, RORB, RP9, RPE65, RPL11, RPL15, RPP21, RPRD1A, RPS13, RPS19, RPS20, RPS5, RPS6KA2, RRAGC, RRM2B, RRP15, RSBN1L, RSF1, RSPH14, RSPH9, RSPRY1, RTN1, RTN4R, RTN4RL1, RTRAF, RUMY4, RXRA, RYR2, S100A10, SACM1L, SACS, SALL4, SAMD15, SAMM50, SAMTOR, SAP18, SART1, SART3, SAYSD1, SCAF8, SCAND3, SCARB2, SCD5, SCHIP1, SCN7A, SCN8A, SCO1, SCP2, SCPEP1, SDAD1, SDHAF3, SDK1, SDR39U1, SEC11A, SEC16A, SEC22A, SEC22B, SEC24D, SEL1L, SELE, SELENBP1, SELENOT, SELENOV, SEMA5A, SEMA6A, SEMA6B, SENP2, SERF2, SERGEF, SERPINE3, SERPINI2, SERTAD3, SERTM1, SESN1, SESN3, SESTD1, SETD2, SETD4, SETD7, SF3A3, SF3B2, SF3B4, SFSWAP, SFXN1, SGCG, SGF29, SGK3, SGMS1, SGTB, SH2B3, SH3BGRL3, SH3BP4, SH3BP5, SH3BP5L, SH3RF1, SHANK1, SHANK2, SHC2, SHC4, SHCBP1L, SHISAL2B, SHQ1, SHROOM3, SIDT1, SIGLEC9, SIK2, SIK3, SIPA1L1, SIPA1L3, SIX4, SKI, SKIC3, SLC16A4, SLC18B1, SLC1A7, SLC20A2, SLC22A4, SLC23A2, SLC25A2, SLC25A28, SLC28A3, SLC29A2, SLC2A12, SLC2A13, SLC2A14, SLC30A4, SLC34A2, SLC35B4, SLC35D2, SLC35F3, SLC36A4, SLC45A3, SLC45A4, SLC5A2, SLC71A1, SLC7A13, SLC7A14, SLC7A7, SLC9A3, SLC9A9, SLC9C1, SLC9C2, SLC9D1, SLF2, SLFN13, SLFN5, SLIT3, SLMAP, SLN, SLURP1, SLX4IP, SMARCE1, SMG8, SMPD3, SMYD2, SNCAIP, SND1, SNRNP48, SNRPA1, SNTB1, SNTB2, SNTG1, SNTG2, SNX13, SNX22, SNX25, SNX29, SNX8, SNX9, SOD3, SORL1, SOS1, SOX4, SOX5, SP4, SPATA16, SPATS2, SPDEF, SPEF2, SPICE1, SPIDR, SPINK8, SPON1, SPSB1, SPTLC3, SPTY2D1, SQLE, SQOR, SRGAP1, SRP14, SRPK1, SRPK2, SRSF11, SRSF3, SRSF4, SSBP2, SSH2, SSR1, SSU72, ST13, STAC, STAMBPL1, STARD13, STARD7, STAT5A, STIM1, STK32C, STK33, STK39, STK4, STOX2, STPG2, STRA8, STRADB, STT3A, STT3B, STX18, STX6, STX8, STXBP4, SUCLG2, SUCNR1, SUGCT, SULT1B1, SULT6B1, SUSD1, SUSD4, SWAP70, SYCP2L, SYCP3, SYNGAP1, SYNJ2BP, SYNPO, SYNPR, SYT10, SYT11, SYT12, SYT8, SYT9, TAB2, TACC1, TAF3, TAF4, TAFA2, TAMM41, TANC2, TARM1, TARS1, TAS2R38, TBC1D16, TBC1D19, TBC1D22A, TBC1D8, TBCD, TBK1, TBPL1, TBX6, TCEA2, TCERG1L, TDRD1, TDRP, TEAD1, TECPR2, TEKT5, TELO2, TENM2, TENM4, TENT4A, TERF2, TET1, TFAM, TFAP2B, TGDS, TGM7, THAP10, THAP2, THAP4, THBS4, THEM4, THEM5, THOC1, THSD4, TIAM1, TIMM21, TIMM44, TIMMDC1, TIPE3, TIPRL, TJP2, TLCD2, TLR6, TLX2, TM4SF4, TM7SF2, TM7SF3, TM9SF3, TMBIM4, TMEM125, TMEM131, TMEM144, TMEM165, TMEM175, TMEM178A, TMEM182, TMEM216, TMEM222, TMEM243, TMEM260, TMEM266, TMEM39B, TMEM52, TMEM63A, TMEM65, TMEM81, TMEM87B, TMEM89, TMEM9B, TMOD3, TMPRSS11D, TMT1B, TNC, TNFRSF11B, TNFRSF21, TNFRSF4, TNFSF18, TNIP1, TNKS, TNKS2, TNPO1, TNR, TNRC18, TNS1, TNS3, TNXB, TOMM22, TOPBP1, TOPORS, TOR1AIP1, TOX, TPM3, TPP2, TPSD1, TRADD, TRAPPC12, TRERF1, TRHDE, TRIM11, TRIM22, TRIM26, TRIM27, TRIM36, TRIM44, TRIM52, TRIM71, TRIO, TRIQK, TRMT44, TRMU, TRPM2, TRPS1, TRPV1, TRRAP, TSBP1, TSGA13, TSHZ1, TSHZ2, TSHZ3, TSPAN5, TSSC4, TTC12, TTC17, TTC27, TTC29, TTC9, TTLL12, TTLL5, TTYH3, TUBB6, TVP23A, TWF1, TXLNB, TXNIP, UBE2E2, UBE2J1, UBE2S, UBE3C, UBL3, UBLCP1, UBR3, UBR5, UBTD2, UBXN7, UBXN8, UCK2, UCP3, UGT2B7, UIMC1, UMPS, UNC119B, UNC13A, UNC5C, UNC5D, UPP2, UQCRC1, UQCRFS1, UQCRQ, URB1, USP13, USP22, USP24, USP25, USP3, USP34, USP35, USP37, USP42, USP43, USP45, USP49, USP6NL, UST, UTP18, UTRN, UVRAG, UVSSA, VAC14, VANGL1, VANGL2, VEGFC, VGLL4, VPS35L, VPS37B, VPS37C, VPS52, VRTN, VTA1, VWA3B, VWF, VXN, WAPL, WASF3, WASHC3, WASHC4, WBP1L, WDPCP, WDR11, WDR18, WDR27, WDR33, WDR37, WDR43, WDR59, WDR75, WDR87, WDR90, WDTC1, WFDC1, WIZ, WNT3, WNT8B, WRAP73, WWC2, WWTR1, XPO1, XPO4, XPOT, XRCC5, XXYLT1, YAE1, YBX1, YIPF4, YPEL1, YTHDC2, YTHDF2, YWHAG, YWHAQ, ZBED8L, ZBTB17, ZBTB18, ZBTB2, ZBTB20, ZBTB35, ZBTB38, ZBTB44, ZBTB46, ZBTB47, ZC3H12C, ZC3H13, ZC3H15, ZC3H18, ZC3H3, ZC3HC1, ZCCHC14, ZCCHC2, ZCCHC7, ZCWPW1, ZDHHC19, ZDHHC21, ZDHHC6, ZFAND3, ZFHX3, ZFP30, ZFP62, ZFP82, ZFPM1, ZFTA, ZFTRAF1, ZFYVE21, ZHX2, ZNF121, ZNF124, ZNF136, ZNF154, ZNF165, ZNF22, ZNF225, ZNF236, ZNF24, ZNF26, ZNF28, ZNF283, ZNF292, ZNF311, ZNF324B, ZNF329, ZNF350, ZNF362, ZNF366, ZNF391, ZNF395, ZNF428, ZNF429, ZNF443, ZNF444, ZNF467, ZNF469, ZNF48, ZNF486, ZNF512, ZNF516, ZNF518A, ZNF536, ZNF544, ZNF556, ZNF568, ZNF598, ZNF615, ZNF639, ZNF654, ZNF660, ZNF670, ZNF675, ZNF697, ZNF701, ZNF710, ZNF77, ZNF770, ZNF778, ZNF804A, ZNF816, ZNF823, ZNF829, ZNF831, ZNF836, ZNF843, ZNF853, ZNF90, ZNHIT3, ZNRF1, ZSCAN25, ZSCAN5A, ZSWIM6, ZYG11A, ZYG11B
